Source: Rummagene, which extracts columns of genes from supplementary tables. Genes are given as human symbols even where the study used another organism, and not in the table's order.

Genes (5): TBX21 ZNF683 S1PR1 CCR7 ITGA1
Column: 41467_2019_12732_MOESM4_ESM.xlsx-Figure_1c-Figure_1c
Caption: Source Data

Paper: PMC6802119
